Paper: PMC1705504
Gene lists read by software from the paper's tables and supplementary files (Rummagene). Names were converted to human gene symbols, whatever the organism studied; row order is not kept.

Column: 415_2006_Article_245.nxml--Human_Gene
Caption: far behind. To date, at least 43 mutants of hydrocephalus have been described, and **1**  Summary of current known loci (or mutants) of hydrocephalus in vertebratesL1CAMHYDINa-SNAPRFX4FREAC-3DNAH5OTX2MSX1SOCS7MYH10
Genes (9): SOCS7 HYDIN MSX1 MYH10 L1CAM OTX2 DNAH5 RFX4 FOXC1
